Paper: PMC11005793
Gene lists read by software from the paper's tables and supplementary files (Rummagene). Names were converted to human gene symbols, whatever the organism studied; row order is not kept.

Column: v1.xml-Table_1-Gene_Affected
Genes (9): F10 F11 F2 F5 F7 F8 F9 SERPINE1 SERPINF2
